Paper: PMC11200286
Source: Rummagene, which extracts columns of genes from supplementary tables. Genes are given as human symbols even where the study used another organism, and not in the table's order.

Column: main.nxml-Table_2-Symbol; main.nxml-Table_3-Variable
Genes (6): ACE, RGN, TDO2, TFF2, TGM1, UCN2
